Paper: PMC4009683
Source: Rummagene, which extracts columns of genes from supplementary tables. Genes are given as human symbols even where the study used another organism, and not in the table's order.

Column: v1.xml-Table_1-Unnamed_0
Genes (10): CTSF, SGSH, CLN8, MFSD8, GRN, CLCN6, ATP13A2, CLN5, DNAJC5, CLN6
